Gene lists read by software from the paper's tables and supplementary files (Rummagene). Names were converted to human gene symbols, whatever the organism studied; row order is not kept.

Genes (24): S1PR3, IQGAP3, LDHA, DDX27, SLC7A11, BDNF, MGAT5, PARK7, MYC, NFAT5, MTCL2, GPX4, TK1, SIRT3, STAT3, SYVN1, ECE2, MCAM, BUB1B, INHBA, ZHX2, BMI1, CD274, AXIN2
Column: main.nxml-Table_1-Targets

Paper: PMC12205329
